Paper: PMC4054017 (part 1 of 2)
Gene lists read by software from the paper's tables and supplementary files (Rummagene). Names were converted to human gene symbols, whatever the organism studied; row order is not kept.

Column: gb-2013-14-7-r75.nxml--Symbol
Caption: the MuTHER study and published disease loci has previously identified eQTL associated with diseases [**2**]  List of SNPs with an age-by-genotype interaction effect associated to GWAS hitsMMRN1PRKACGMRS2SERF2SHRMC5orf37CLPTM1LCRTAC1AGPAT1CABLES2BARD1RAB7L1DBNDD1HCG27CNOT1RAB4BCAV1HOXB2
Genes (14): MT1G MYOT PLCH2 HSD11B1 TMEM178A PTPN3 PROCR ZBTB16 CA9 HEY2 NETO2 SLC7A5 WWC2 MS4A6A

Column: gb-2013-14-7-r75.nxml--Gene
Genes (17): CABLES2 MMRN1 CAV1 HOXB2 DBNDD1 CRTAC1 SERF2 CNOT1 MRS2 PRKACG RAB4B BARD1 CLPTM1L AGPAT1 RAB29 POC5 SHROOM3

Column: gb-2013-14-7-r75-S10.TXT--Symbol
Caption: brain bank were interrogated [16]. The brain expression dataset used 932brain samples obtained from **10**  Additional file 10Table S7: Pvalues for ageeffect in brain  Click here for file
Genes (1583): PAXBP1 RAB2B LEAP2 ABHD12B CETN3 LSM4 ZDHHC16 FAR2 NMT2 DST MLKL BHLHE40 CD1C UNC5B LIPG CAPRIN2 PHACTR3 HMGCL S1PR5 PSTPIP2 CD163L1 HSD17B2 MYOM2 RPL29 ISL1 SLC50A1 PIEZO2 PGBD5 THOC1 PMVK ZBTB16 ANAPC4 GNPAT LEPR SLC25A20 TWIST1 CST3 LRP3 SLC7A1 AGPAT1 PKLR NDUFAF7 GPC1 CDC25C UCP2 OTUB2 GREB1 NKTR H2AC25 ERV3-1 PRPF40A KCTD15 PISD SH3GLB1 ACTC1 SLC5A6 CPZ AACS UVSSA ZSWIM8 EVA1B GBP4 CCL28 LYSMD4 CAMK2G ANKRD13A SNTA1 PLA1A DUSP16 TLE2 TMUB2 HBEGF ATP6V0B KRT32 SMOC1 FEZ1 LZTS1 TMEM258 HSD11B1 MT1G TRIOBP SPIRE2 FGL2 TFF3 SPG11 MBD6 DNAH17 PSMB2 GSTM2 OCEL1 BDH1 MAPK3 YEATS2 TSPAN9 UBR5 CCDC86 TRIL BCAN TCHH ACACA ZNF662 ISG20 TNFRSF19 TTC32 EMILIN3 CDKL2 CES4A NCOR2 SERPINB2 ZSCAN2 CDK3 COL11A1 CBX7 ENOSF1 RBSN ACAD8 BRD8 CEP135 PARP14 P2RX7 FTSJ1 CAVIN3 VAV3 SLC11A2 MGST1 ANKZF1 PCTP DUS1L P3H1 FBXO22 LTB VEZT PLEKHH3 TPM2 KLRB1 GARIN5A ZNF266 NCAPG ZNF385B YTHDC1 ACYP1 SRARP ARSF SMAD7 IL1B PDE1B ZNF75D HMGB2 BTN2A1 GCHFR RELCH TSPYL2 TRAK1 JAG2 APCDD1L PGM1 OGT ZNF81 MORC4 TTC31 SELENOS SMARCA4 MRPL11 CREG1 SCARB1 ABCA4 GFPT2 CCL23 TWF2 ALDH6A1 NR1D2 GYPC INSYN1 GOT1 EMILIN2 DBN1 SLC45A4 GZMH SDF2 JAM2 OAZ1 OXT NRG2 TMEM219 NOP10 ATP6V1D CLXN DOCK3 GPX4 GOLGB1 SLC16A9 NRBP2 RNASE1 SPG7 FAM43B ECM1 CCDC174 TTYH3 KRTAP9-8 LIF PTPA APBB3 CDC16 ABHD12 SPTBN4 KIF19 MMGT1 TNK2 SLC35F1 IRAK2 NMRK1 ADAMTSL3 S100PBP MCOLN2 AMACR UCKL1 TPR MEA1 NEMP1 NOL3 BIRC6 NDUFAF3 KRTAP11-1 ATF6 TRIM39 LGALS8 REPS2 SLC35G1 SUMF1 HOXC8 DAB2 XPC POPDC2 FCSK TNN AGPAT3 MCAT NEK3 CTSG CSPP1 MRPS12 PDE4B ACER3 ACTR5 PRMT2 MRFAP1L1 EEF1A2 POLR3GL RAB32 GABBR2 BBS4 KRTAP17-1 SYT17 NMB FA2H SACK1A ATG16L2 LRRN4CL LSM1 MSMO1 SMG1 LGALS1 RCOR3 SLITRK4 CISH CMSS1 SPTLC3 PTPN3 MBOAT1 HILPDA COL1A1 MAMDC4 SERPINA5 PER3 MATN2 ZNF248 AP5S1 NKD2 PDGFRL RANBP3 CDH12 TRIM8 HABP4 TMED3 TTLL3 STK31 ASAP2 MRPL51 BCKDK MPZL2 IGFBP5 RPS6KA2 ATP6V0D1 SLC27A2 ARHGAP15 PGLS RAB5IF NPR2 HEY2 ZSWIM5 OLFML1 MSRA CDPF1 EFEMP1 CHSY3 DCAF15 ARRDC4 ERCC5 ALOX5 SLC45A2 PLAU MVK SULT2B1 NCAM2 GPHN MPZL1 NEK11 COLQ CYP4X1 ACAD11 KLHDC8B LOXL4 HMGCS1 ERMP1 LGI3 MAP1A FAM24B IL20RB CYB561A3 ZDHHC8 SMAD3 RALY ATP5MJ LAMA3 CLMP SND1 NIPBL FNDC5 LGALS3BP C1QTNF1 ARHGEF10 DKK1 DCTPP1 DBNDD1 PGRMC1 TLCD4 FBXW7 ZNF839 TMT1B SLC9A9 RAB26 ZNF502 FAT2 PCBD2 LAPTM5 PLEK2 NPEPL1 LY6E KRTAP5-2 LAMB1 KRTAP12-2 GTF3C2 ADM PROCR SLC16A5 DMAC2 KRT6A CD79B LRRC17 NR2C2AP DOCK2 PAFAH2 RSPH14 GRAMD2B IGFBP4 ZNF311 FAM135A ANKRD35 RNLS FAM131A LAMA5 HSD3B1 BAZ1A DCLK1 TNNI2 GSDMB SAR1B PEX11B ANKS1A NIF3L1 INTU SFSWAP DOLK DHCR24 G6PD NME3 MAPKAP1 GDE1 TFB1M CLK2 IGSF9 FBP1 SNRK CHI3L2 ARID4B PRKAA1 POLE4 LHCGR DHRS7B GRTP1 ACVR2A PIAS3 CDK14 KCNJ2 ADCK1 SEC14L4 SPRR1A STEAP2 POGLUT1 RMDN3 IVD HPS4 VKORC1L1 RUFY3 MEF2A TRPV1 ARHGAP33 WNT10A CXCL14 KRT27 ANKAR SORT1 BSG H2AJ SRSF4 SULF2 NTN5 CYB561D2 ANKEF1 MRPL14 MYH15 TMEM50B P3H2 HSPA12A VIPR1 CTHRC1 HOXC4 GATD3 KRTAP4-5 SNRPD3 BMX RSRP1 RDH11 RGMA KRTAP26-1 TGFBI NSMCE4A NPAS2 SCNN1G MRPS11 KLK6 KRTAP5-5 NNMT CLCF1 FADS1 ADARB1 PPT2 TACC2 OVGP1 MTR PCCB ACOT7 TMEM119 ZNF333 TARBP1 KRT75 MARF1 FABP9 CUL9 SUGP2 GPX3 DNM2 CNKSR3 RBM41 GPC2 TRPV2 PPM1H SPR ZNF700 CYP27A1 KRT6B UBE2D4 GSDMC EEF2K KRT9 WDR37 CCL2 COL5A2 CHN1 CIART PCDH7 EMP3 SLC25A1 EHD4 OLFM2 ZNF514 PLD3 KRTAP4-4 CASQ2 IMPA2 ACADVL SYTL2 KIAA0319 ARGLU1 RUBCNL MPDU1 GALNT16 PRRG1 EPHB1 AP2S1 GTPBP3 TTC13 MRPL27 TP53AIP1 MRPS24 ELOVL6 H2BC12 DAP MARK1 PIGN FIP1L1 ANAPC5 EOLA2 DENND2B HEATR4 BMAL1 PADI3 MTMR14 LDHD CLK4 LRRC15 PRUNE2 RSPO1 BRI3BP RARRES1 MRPL53 RPP25 AP1S2 ST3GAL6 AADAC SGSM2 PEX16 ACTG2 MICALL2 NPL MRPS25 CADM2 SF3B5 HIVEP3 MPST CCNF COA5 MAP3K6 DCTN2 IL32 ABCB1 SNRNP70 BTBD6 TYSND1 HOXA9 CALY ALDH3B2 SDSL POLD4 EDNRB ALDOB MAPK8IP3 ABTB3 CLEC10A FAM89B ASIC2 GRP SLC35B1 AHCYL2 FAM111A ADIPOR2 PITPNC1 HSD3B7 BTD SLC30A1 NDUFB11 WDR91 ALDH1L1 MTMR10 UQCRQ TNFRSF21 KRT34 COL3A1 ANO10 MYH11 VMP1 TF PCBD1 BCAT2 LYVE1 PHLDB1 HS3ST2 SIL1 NLRP1 PNPLA3 COA3 SH3BGRL3 FBLN5 EPS8L1 GNA12 NXPE2 ADA MPC2 SMAGP PNLIPRP3 ZNF195 TAP2 ACAT2 CPAP OLFML2B TCHHL1 TXNIP WDR59 CHCHD5 CSTB CCDC3 ZZEF1 LRRC18 CTSK CARHSP1 ETV6 PTDSS1 H2BC21 ILF3 KHDC4 KAT2A KRT79 SCO2 SULT4A1 MST1R TRPC1 GCDH CXXC1 IKBKB PANK1 TSHZ2 PTPRZ1 PDE4C HARS2 CTSF UGT2B17 MVD PIGC MS4A7 FADS3 ORC2 KRT74 BTBD3 SPCS3 BEX1 PEX11A PFKFB4 FIS1 SPRYD4 MAD1L1 FBXO11 PAN2 HSD17B13 BATF3 ADCK2 NETO2 NDUFB2 SYNM WNT4 CYC1 FJX1 OCA2 NAP1L4 KHDRBS3 BUD31 GSDME CYP4F8 ERCC1 WDR33 DMBX1 UPF3A MSRB1 RADX CA14 CORO6 SHB MYOC COPG1 TIMP1 STK32B RASA1 HOXC6 PLCH2 ATG4A EXOC7 CTSA RAI1 IFTAP KRTAP9-4 SREBF1 PLOD1 GPC6 RPS29 MGAT1 NCOA6 FDPS SECISBP2 DVL3 H4C8 CLTA DEGS2 STAMBPL1 ACVR1B DLL1 CPN2 EGFR CACNA1F NXF1 AXDND1 SOAT1 RIMBP2 AIFM1 PPP2R2B FBLN1 EPB42 ZDHHC6 PDPN PPM1J RHOG ZGPAT AGTRAP VASN COL4A6 MFAP3L CLSTN1 LENG8 ENTREP1 RHBG NUP85 AKR7A2 LAMB3 SPATS2 SLC15A3 SLMAP CYB5A CEP95 NME6 CYP4F12 BCL11A SLC61A1 CD300A RMI2 PCYOX1 P4HA1 TST TMEM254 TUFT1 ACE2 TSKU MIPEP GNRH2 RMND5B TAF1C YJU2B FAXDC2 ZNF540 KIF1B LYPD6 C1QTNF6 IER3 ABHD14A RCCD1 OLAH CTSV DGAT2 CPNE1 HNRNPD UIMC1 RYR1 PRRX1 PAK5 ROS1 ALPK1 KCNMB1 TNPO2 ZNF524 MERTK SLC39A3 APMAP BCAP29 TSPAN31 XYLT2 C14orf132 ABCA1 TSPAN6 EBI3 CHST7 TTC39B FANCD2 CPT2 EPB41L5 AKAP8 SGPP2 KRT71 NOL12 DHCR7 SRM FOXQ1 PRR4 FILIP1 KYAT1 HPCAL1 EXOSC10 RTL8C NME8 CANX MON2 TUBGCP6 TMEM71 SMOX SMC4 ZNF439 SAMM50 SHKBP1 LOX TMOD1 CCDC14 CPXM1 AGAP3 DPCD EI24 NOCT GPRC5D PDGFC LARGE2 ZNF525 ALS2CL ZBTB25 DMTF1 STMN1 HOXD12 SLC25A34 ELOVL4 RALGDS DHRS9 SLC35A2 SMOC2 UBL7 NGEF LRG1 SEL1L2 KRTAP4-3 TMX3 CROT HIGD1B TEX264 TNFSF13B CRNN KRTAP4-2 C1QB KRTAP9-9 ASB13 UCN2 MOCS1 BCKDHB NCF4 NFAT5 IGFBP6 DIPK1C DCXR EDRF1 SRSF5 CALML3 RNF144B QTRT1 UPB1 PIGL FGFR3 SLC6A8 ABHD5 ARMC6 COL7A1 PON3 NDUFAF5 ZNF621 CALML4 AMT ELOVL3 KDELR3 HSF4 TBC1D16 EXOSC4 PADI4 STMN2 SC5D BID ST3GAL5 NIBAN2 HOOK2 DNASE1L2 ZMYM2 TAF7L FASTK UBE2E2 TMBIM6 CORIN PPWD1 ZP1 SLC52A1 MOGAT1 GAS6 TLCD1 PRELP HYOU1 PCNX4 UBIAD1 NPM3 EML1 NPR3 DPM3 STX4 SSH2 SLC22A17 MSX1 CKB TPPP3 HLCS LRP4 GPI MYOT KLK12 ERGIC3 CYP1A2 AUTS2 KRTAP10-4 DIDO1 PXMP4 SHISA2 EFHC1 NOTCH3 MLLT10 ACAD10 CFAP69 H1-2 PPARG CTSZ CD2BP2 CHN2 N4BP2L1 COPS7B SLC46A3 SLC25A42 TAF5 KIAA0513 SLC52A2 OXER1 METTL17 DDB2 MASP1 NOP58 TRAPPC5 ST6GALNAC6 GDPD2 RBM6 GNRH1 PGP SELL ITGB4 ZNF33B DDX55 COL1A2 HSPBAP1 SFTPC RANBP10 COMT IRF8 SLC2A5 HTRA1 OAS1 PIAS1 ACADM AP4B1 CCDC146 MMS19 MDC1 EFNA1 OMD MYL12A ABI3BP PYCR2 PLA2G4B MINDY1 BAZ2B ELMO1 EBP SERPINA1 PAQR6 ABCA5 LGMN MAGEE1 USP24 KRTAP4-1 SPRY2 KIAA0586 ATL3 AHSP DHX15 SEC14L1 GLRX5 SLC38A10 THY1 CERCAM PABPN1 COL14A1 SAFB2 ACSL5 KPNA6 SLC27A3 KRTAP12-1 ANKRD13D ILRUN FAM124B DORIP1 CNDP2 HYAL1 KAZALD1 FAM209B XPO5 OLFML3 SYPL2 KRTAP5-7 DHRS11 SLTM SLC26A3 LSS SLC6A17 BCL6 MMRN1 SIDT2 MUSK USPL1 LIG1 TMEM178A SCMH1 ATP6V0E1 SCGB3A1 PPIG ZFYVE26 PGM3 EPHX1 EP400 AIF1 IL20RA MALT1 CTSC CYP4F22 KRTAP10-9 PHF7 VAMP4 CGGBP1 MYOM3 NCS1 BBS2 CDHR1 MTSS1 MYDGF ORMDL1 ZNF273 E2F2 INTS13 MAPK8IP2 KRT81 LYG2 NECTIN2 MAP3K7 ALOX5AP FTO CIAO1 MSC OAF KRT86 PHF12 WWC2 APH1B DCBLD2 SPEN TAP1 SLC25A28 LMX1A XAF1 GSTA1 NDUFA8 GREM1 KCNIP4 MAP3K7CL ARPC2 KCNK2 LY6G6D MLANA ARIH2 CFAP91 ACSBG1 CTNNAL1 VPS45 MLEC CCN5 GMDS SLC25A18 KRTAP10-1 MAGED1 NR2F6 C6orf52 OSER1 TBXAS1 ANTKMT RFC4 ENTR1 PNPLA5 DYSF CNN1 NEXN CD14 TYROBP BOC FAM174C RAB31 TSC1 KRTAP24-1 WDR75 DCST1 SHF GLDC PNCK PCF11 QPRT SLC25A35 SBNO1 CCDC191 COMMD1 ULK3 DBNL FAM133B ATP6V0A4 MARCKSL1 APOLD1 DYNC2I1 CYGB TM7SF2 UPF2 CFAP300 BACC1 C1QC CYP3A5 KBTBD11 PTCHD1 ABCC4 RBM20 PEDS1 POLR1C ACO1 FNDC4 DMD SYN2 KRT4 KANSL1 DUSP5 BEAN1 DUOXA1 BBLN FLNB CRTAP MRPS15 THBS2 ZNF331 SS18L1 ZMYND8 BBOX1 BMP6 BCAS3 ST6GALNAC4 MEIS1 FBP2 RASSF2 CADM3 HNRNPDL NFKBIZ ATOX1 INTS6L RASSF6 ZNF518A PAPLN TENT5C CDA DPT SMPD1 ZNF175 LTB4R RPL37 PCK2 FXYD6 TRIM55 RDH5 CALD1 MRPL37 SZRD1 PARP2 CAPN13 PDHB ACSS2 RAD54B ALDH1A2 KRTAP9-3 SLC7A5 THRSP RBM33 ANAPC11 TAF10 DIPK1A ANKRD39 P2RX2 PLA2G7 SLC47A1 TRPM4 MYOF ANGPTL2 ALAS1 SPRR4 ANGEL2 NIPA2 LFNG SEMA5B HLA-DPA1 ARG2 SMARCAD1 ADAP2 LMO3 AJUBA CST6 COL17A1 ICAM3 AGTPBP1 SLCO2B1 HAO2 PCM1 IRS1 STX16 SVEP1 CSTF3 DESI1 KRT25 GRAMD2A BOK MECR HADH KRT33B NOXA1 VCAM1 ICAM2 FOCAD GOLPH3L KCNS1 VAT1 SLC2A1 CSAD TNFRSF25 ZNF177 RORA BLCAP ICMT RBM18 SYT9 RPN1 PIANP VPS33B TMEM164 CALR TRIT1 CD1B CA9 MRI1 SEMA3F EML4 KRT15 SLC10A3 CALU GGT5 ZNF518B ITGAM VANGL2 PHF21A AP1G2 PLIN2 MTRFR ITPR3 RBP1 CLDN5 PM20D1 ZNF559 DACT2 DNAH8 YIF1B FETUB TAGLN3 DONSON SERPINA3 NTM PC SAPCD1 CRAT ACIN1 PUSL1 SYNGR1 PANX2 FOXC1 STX11 WNT3 CIDEA RCN3 HTATSF1 CEP63 ETV4 ME1 ZDHHC24 WNT3A SERPINH1 HCLS1 H2BC5 EPHB4 GHDC UEVLD DAD1 ENO2 DLEC1 ELOVL1 PSME3 PPIC ACLY RIMS4 GABRE STXBP5 RAB38 TMEM31 LCAT PPP2R1B VPS13A TMEM266 COL4A2 LIMCH1 CDCP1 PEPD ATP6V0C TXNDC5 RTN4 KCTD13 P4HA2 NARS2 APAF1 TUFM TNFAIP2 CAPNS1 ASNS HSD17B10 CCL21 FOLR2 GUCA1B ZNF395 ARHGEF4 SEC22B POMGNT2 JOSD2 SLC41A1 DDX59 PRCP NAT9 REEP6 CYP1B1 SETDB1 ATP6V1C1 SPON1 LRIG3 HTR2A GLB1 SLC37A4 VEGFC SLC4A11 SGPL1 RASEF RAB11FIP5 CATSPERG ASCL2 LRATD2 ASPM LEF1 DCP2 ZNF83 ATP5IF1 PLLP FDFT1 NSUN7 ELOVL5 DLK2 SORD SRSF2 SLC31A2 SGK2 PIWIL2 PPCS IQCB1 RET KRT16 SERPINE2 UBTF CDKN1A RBM5 GPR137B TMEM125 CFAP107 HIBCH CENPM SRPK2 IDS APRT MORN2 CA12 COQ8A CORO1B ERN1 GGA3 ALOX15B EWSR1 MXRA5 MAX NSDHL REXO2 TPP1 NISCH MFSD12 AWAT2 ICA1 FCN1 NDUFA11 PAK6 CCDC167 SRRM2 LPCAT3 ANKMY2 ITGA2 ZNF581 FZD9 KRTAP10-2 ACADL RAPGEF1 KRT85 MRPL41 CDRT4 PCP4 RBBP8 ATP5F1D RNASE6 MCM3AP RXRA SPOCK1 MIS18BP1 GPT RYK GGT6 SSH3 KLHDC3 TMEM74B MUC1 PRPF3 PILRB LY86 KRT5 DNMT3B TBC1D2 TNNT2 PRR14 ZNF529 DNAI7 SEMA4B RAC2 SETDB2 SDF2L1 EIF4E2 IRX6 ACSM3 SOX15 LAMB4 PLEK ANKRA2 TCN2 P3H3 FMO3 ARL4A AKR1C3 SLC7A4 TCHP NRROS PLXNA3 SLC25A25 TBC1D8 DDRGK1 LAMTOR1 SLC7A8 MC5R RAB3IL1 NAXE MAPKBP1 CMTM3 PARVB C1orf21 ZNF224 TMEM98 MUL1 FAM234B IL11RA APEH LAMP2 INSIG1 TMEM91 TPRG1 MAU2 PPP1R11 C1QTNF5 DIRAS3 PSMB6 CDK5RAP3 KRTAP19-1 BABAM2 COL16A1 MMP28 FAIM2 ZBED5 TRIM52 ZMIZ2 SNRNP25 RWDD2A KRT38 ZNF451 PTPRE TMEM97 ZNF789 FOXJ3 POLR2H BMS1 NBEAL2 CHCHD10 DDX27 MUC7 ZNF32 TARDBP RGS9BP BSCL2 XPNPEP2 MGME1 TJAP1 CHPF UPF3B CYTL1 PPP1R35 PGAM5 MS4A6A TPD52 CLSTN3 MOB3B GAP43 TRIM15 DUT KIAA0753 PLEKHS1 BHLHE22 SOD2

Column: gb-2013-14-7-r75-S10.TXT--HGNC_symbol
Caption: brain bank were interrogated [16]. The brain expression dataset used 932brain samples obtained from **10**  Additional file 10Table S7: Pvalues for ageeffect in brain  Click here for file
Genes (1532): P3H2 TEX264 KRT33B EMP3 TNNI2 CADM2 TSPYL2 HSD11B1 DCBLD2 NRBP2 CYTL1 ECM1 EVA1B PGP BID RBP1 NR2C2AP CPAP MRPL41 CAVIN3 P4HA2 LFNG PAQR6 GLB1 SULT4A1 TUBGCP6 KHDRBS3 SHISA2 SLC46A3 DMBX1 NOCT FAN1 LRRC15 KIF1B RTL8C BHLHE40 MT1G SMAD7 NSUN7 ABCA4 PDE1B GLRX5 PIGN PDHB SUGP2 PIAS3 PAK5 SC5D ZSWIM8 JAG2 RSPO1 LAMB4 SDF2L1 FLNB ATP6V0A4 NDUFB2 VAV3 SEC14L4 DMD AWAT2 BMX FGFR3 LRIG3 PNMA8A DONSON RBM12 GOLPH3L PNCK CCL28 CD79B SAR1B MFAP3L NOXA1 SEMA5B USP24 DDX55 CLEC10A GAS6 CIART IRS1 SCMH1 GNRH1 TPRG1 ANKS1A GABRE PLXNA3 MRPS11 ST6GALNAC6 SNRK TTC31 TIMP1 H1-2 DCXR PEX16 FCN1 ACVR2A DKK1 UBL7 GFPT2 LAMA5 RALY CORIN WWC2 SDF2 SVEP1 PCDH7 FTO PCF11 CAPRIN2 RAC2 INSYN1 COMT PM20D1 SRRM2 THOC1 ACADM ETV6 OLFML1 ZNF266 COL4A2 PAPLN PGM3 ICMT LY6G6F SEL1L2 LGALS8 CLSTN1 C1orf21 ADM HOOK2 MAD1L1 CCNF MRPS25 HEY2 CTSC CENPM WNT3A DCTPP1 VANGL2 FIP1L1 ANTKMT PRMT2 PSME3 MVD PC YTHDC1 ABCB1 CADM3 COA3 SBNO1 OLFM2 HPS4 ZNF514 PAFAH2 TNFSF13B SCO2 VASN NPR2 FAM124B FETUB DCLK1 MECR KRTAP4-3 SOX15 SLC7A5 SLC37A4 KRT16 PCK2 INTU ULK3 SHF EDRF1 DHX15 REPS2 CDC16 CHCHD5 KRTAP4-1 PLA2G7 HNRNPDL TMEM119 NDUFAF3 TPP1 EXOSC10 RMI2 IVD BLCAP KRTAP10-1 MBD6 PCYOX1 MPDU1 HMGCL SLTM LEAP2 TMEM91 LRG1 TMOD1 LZTS1 CFAP107 S1PR5 ST6GALNAC4 CSAD CEP63 DGAT2 BCAT2 MPZL2 COL1A2 IL1B PPWD1 TWIST1 EGFR UPB1 CALML3 ZDHHC8 LRP3 SH3GLB1 PER3 ATP5MJ DDRGK1 TCHHL1 CDK14 SGSM2 ENTR1 EDNRB BCL11A RDH11 RARRES1 TMEM97 STX16 FAXDC2 XPNPEP2 IRF8 CDA ZNF621 VCAM1 RAB11FIP5 HIGD1B THBS2 CD1C ARRDC4 MGME1 HABP4 RBM6 TRAPPC5 GRAMD2B TACC2 KRT79 ACYP1 IGFBP4 BSG DUSP5 RAB2B ACADL SLC25A25 ZNF540 TMEM258 FBLN1 PIANP PDE4B OXER1 MPST TAP2 PFKFB4 GPRC5D RIMBP2 RADX TRPV1 ABTB3 MARF1 ZNF662 SLC5A6 MAMDC4 NAT9 UNC5B ADCK1 SCGB3A1 EBP CFAP69 APH1B TM7SF2 RDH5 CDRT4 HADH KPNA6 SACK1A GPC1 ZNF81 DIPK1C ERCC1 SLC6A17 SLC9A9 MS4A7 LTB4R HOXA9 FAM43B NME3 MAPK8IP2 HSF4 ACLY BAZ1A MORN2 SRSF4 PILRB PEX11B PARVB MUC1 LSM4 FOLR2 ARIH2 SLC15A3 TRPM4 VPS33B ACO1 ANAPC5 RYR1 NCOA6 OLAH MRPL11 RPL37 DHCR24 APOLD1 TRPC1 ZNF529 FEZ1 DBN1 KCNJ2 FBXW7 OXT RAB38 APRT RBM5 TMT1B CYGB KRT81 SPON1 AP1S2 DCST1 PHF7 DNAH8 SLC6A8 RSRP1 MYOF PLA2G4B TNNT2 SPRY2 ARHGAP15 CGGBP1 NPAS2 KRT34 SPG7 RELCH VAMP4 KIAA0586 ACAT2 LYG2 LMX1A FAR2 APMAP SFTPC INTS13 SLC25A18 ZNF789 SLC25A35 CSPP1 LAMB1 ALDH3B2 UPF3B HSPBAP1 CYP4F8 SLC41A1 NMT2 PGAM5 CHN1 ARL4A ACACA CCN5 ACE2 SCARB1 AP5S1 KRT15 VEZT SPIRE2 MMGT1 ACSBG1 NAXE ZNF83 UBR5 DCTN2 NAP1L4 UGT2B17 PLIN2 EPS8L1 ALDH6A1 PAK6 AP2S1 GSDME UBTF NDUFAF7 ATP5F1D FOCAD PGM1 GYPC AMT AGAP3 LAMA3 PPARG ARHGEF10 H2BC21 ACIN1 RAD54B DENND2B ZSCAN2 TPM2 MIPEP REXO2 KBTBD11 KCTD13 PPP2R2B ACTR5 SLC25A1 FANCD2 FIS1 PNPLA3 RET LSM1 SLC7A1 DYNC2I1 QTRT1 RGS9BP CNN1 NCAM2 PPM1J RASA1 DLL1 SETDB2 STMN1 PRUNE2 APEH SGPP2 EFHC1 SS18L1 KRT5 CCL2 CLTA BTBD6 SLC52A1 TXNIP ACAD8 POMGNT2 GARIN5A USPL1 SERPINA1 LGMN UBE2E2 UVSSA SECISBP2 CHST7 HOXC6 BHLHE22 PSMC5 SMOC1 EEF1A2 MLEC ZNF524 ABHD12B LRRN4CL MARK1 INTS6L GBP4 BTD ZNF451 FZD9 ADAMTSL3 CALU QPRT NEMP1 ATL3 PRR14 CYP27A1 CMSS1 ICAM3 SLC45A4 CTSZ GRTP1 PIAS1 P3H3 THRSP SAFB2 NIPA2 MRPL37 SPRR1A HSD3B1 ACTC1 IL20RB KRTAP4-4 MSRA ORC2 CD300A MAGI1 ADA ELOVL6 AGPAT3 GCDH EXOC7 POLE4 TNFRSF19 BIRC6 UCP2 KRT6A BUD31 HMGB2 HPCAL1 ABHD5 DIDO1 SETDB1 DOCK3 ZNF839 BCAP29 SRM KANSL3 KRTAP9-4 RCN3 ALDH1A2 PXMP4 DDX27 PGLS RBM18 DMAC2 ELOVL4 MAP3K7CL GSTM2 LRATD2 NR2F6 ELOVL3 IRAK2 SF3B5 MAGEE1 BCKDK AP4B1 SLC38A10 ADAP2 SLC26A3 KRT9 DNAI7 YJU2B PTPRE ISL1 ACOT7 KRTAP10-2 NME8 TARDBP SPR HS3ST2 CDKN1A BCAS3 MLKL SYT9 TAF7L CROT HSD17B2 CETN3 CTNNAL1 GPHN MALT1 IL32 TMX3 ABHD14A COL11A1 SOAT1 KRTAP10-9 COL4A6 COMMD1 ABHD12 GGA3 ANKRA2 ATG4A EXOSC4 BBS4 AUTS2 IGSF9 SLC61A1 MBOAT1 OAF ATP5IF1 PCNX4 ZDHHC24 UCN2 HMGCS1 PLEKHH3 KANSL1 SPEN RHBG MAPK3 ATG16L2 APCDD1L SPATS2 STEAP2 CMTM3 UPF3A NLRP1 BCAN RMDN3 ZNF331 E2F2 ZNF700 ALPK1 RORA DST NISCH AKR7A2 HTR2A KHDC4 ATF6 PEPD ANGEL2 SLITRK4 STX11 FADS3 TPPP3 FABP9 OTUB2 PPP2R1B BDH1 SLC30A1 EIF4E2 FA2H DHRS9 RNASEK ZNF559 WDR37 PRR4 MC5R KLHDC3 PLCH2 ERMP1 UIMC1 PANK1 GSDMC LGALS3BP PRCP RIMS4 PCTP DUS1L DAD1 GPC2 TLE2 ACVR1B TNPO2 SLMAP KAZALD1 PROCR NEK3 SLC47A1 DMTF1 DCP2 KIAA0319 JOSD2 RUFY3 IMPA2 PLAU MAPK8IP3 KRT75 TPR SLC35G1 KYAT1 COL17A1 BCL6 LEF1 SMARCAD1 IL20RA SRSF2 FBLN5 MYDGF STK31 ME1 ANKRD39 UBIAD1 HSD17B10 ILF3 STMN2 PTPA NOP10 CDPF1 FTSJ1 DEGS2 CCDC146 AP1G2 MRPL27 RANBP10 C1QTNF1 ACSM3 CALML4 MATN2 ETV4 TTC32 DIRAS3 WDR91 CAPN13 ADARB1 SMARCA4 FOXQ1 MS4A6A SLC50A1 MEF2A CPZ ZBTB16 NSMCE4A SERPINH1 HSD17B13 SYNM MXRA5 TTYH3 KLK6 APAF1 EP400 ALS2CL KLK12 DBNL NGEF KCNK2 PITPNC1 MAU2 ACSS2 NFAT5 PANX2 TPD52 CDC25C EPHB4 KAT2A STAMBPL1 FAT2 PCCB ICA1 POLR1C NPEPL1 ANAPC4 ALDOB POPDC2 CLDN5 CLK2 NDUFAF5 ZNF518B MERTK CDCP1 FAM24B MCAT SZRD1 SLC25A42 XPC PLLP RPL29 AGTRAP TRAK1 SYT7 IL11RA KRT86 MYH15 ACADVL SND1 ASCL2 RAB26 PPM1H NEXN LAMTOR1 SYN2 GRAMD2A GABBR2 DUSP16 PAN2 WNT4 SEC14L1 NCS1 HNRNPD MMP28 IFTAP DESI1 TNFRSF21 P3H1 PMVK PTPRZ1 TMEM74B ANAPC11 RBBP8 PRPF40A RCCD1 PADI4 NDUFB11 PEDS1 WDR33 N4BP2L1 CD14 CD2BP2 TCN2 KRT6B LMO3 MASP1 KRTAP9-3 MARCKSL1 RASEF SULT2B1 MRFAP1L1 RALGDS MAP3K7 KRTAP5-5 ARMC6 BMP6 IDS C1QTNF5 GALNT16 MOGAT1 H2BC5 CHPF TMEM178A MYOT KIAA0513 NEK11 VPS13A TMEM125 ZNF385B KRTAP5-7 WNT3 ITGB4 CUL9 OCEL1 KRT25 DOLK PDGFC MUL1 ANKAR CYP1A2 LY86 PHF12 EEF2K DLK2 TST PSMB2 PIWIL2 MMS19 CA14 RFC4 ATOX1 C6orf52 SMOC2 ASB13 FBP2 TLCD4 CXXC1 KRT71 MSC SRPK2 CRAT SSH3 DNMT3B GNPAT HTATSF1 SERPINE2 DORIP1 ABCA1 CYP1B1 SNTA1 RCOR3 MTMR14 AACS DPT CNDP2 TMEM98 MRPL14 KRT32 DVL3 ARHGAP33 ANXA9 PSTPIP2 TBC1D2 ZNF502 PARP2 ALAS1 ABI3BP SH3BGRL3 LGI3 ZNF439 ITPR3 ZBTB25 RSPH14 TRIM52 SPRYD4 MEIS1 HTRA1 GSTA1 NPHP3 LARGE2 XPO5 LDHD CCDC3 BSCL2 CHI3L2 VPS45 YIF1B PHF21A STX4 ZP1 DYSF ZZEF1 TLCD1 FAM89B SREBF1 METTL17 RNASE1 BCKDHB CEP95 TUFT1 MLLT10 ACAD10 NIPBL CCDC174 KRTAP10-4 LGALS1 TYROBP DNASE1L2 CPT2 MRPL51 FAM135A DDX59 PDPN TWF2 SPOCK1 S100PBP KRTAP17-1 ASPM RASSF6 ALOX15B SERPINB2 SLCO2B1 SLC11A2 CDH12 RPN1 BRD8 ITGAM ALOX5 ADIPOR2 RTN4 TARBP1 SMOX CALY EFEMP1 TTC39B LAMB3 HBEGF PRKAA1 RNASE6 BOC ZSWIM5 NR1D2 NPR3 CYP4X1 SLC35B1 RPP25 PPIC KRTAP19-1 NKD2 MTRFR DHCR7 AHCYL2 TRIM55 PHACTR3 ANKEF1 SMPD1 BTBD3 SPG11 SLC45A2 CRTAP RAPGEF1 TNFAIP2 CPXM1 SLC35F1 XYLT2 SIL1 ILRUN PRRG1 ZNF195 MYOC SOD2 SERPINA3 PADI3 ALOX5AP PLEK KRT38 FBXO11 RAB3IL1 H4C8 SLC22A17 ARPC4 MMRN1 LOX PARP14 RBSN SORT1 TUFM GNA12 LOXL4 MRPS15 SLC27A3 GPR137B PPCS FNDC5 OLFML3 CALD1 UBE2D4 TYSND1 EPHX1 LAMP2 EMILIN2 POGLUT1 MOCS1 THY1 TNFRSF25 GAP43 ANO10 MAP1A PHLDB1 SFSWAP CATSPERG MGST1 SYPL2 KRTAP12-2 SRARP ELOVL1 PIEZO2 MRPL53 CRNN GTF3C2 FXYD6 CISH DPM3 ANKMY2 ZNF224 C1QB ST3GAL5 RAB31 IKBKB COQ8A ABCA5 TMEM31 BRI3BP CIDEA DHRS11 CALR MAP3K6 UCKL1 LRP4 BEX1 OVGP1 CARHSP1 SLC7A8 PPP1R35 SPTLC3 NCAPG BTN2A1 AXDND1 ZMIZ2 KCNIP4 CORO1B NMRK1 TFB1M LEPR ZFYVE26 GPT CLCF1 RNF144B SDSL RAB5IF ZNF175 LIPG INSIG1 P2RX7 KDELR3 PCM1 ISG20 NME6 TBC1D8 COL7A1 KRTAP11-1 KCNMB1 LHCGR CTSK TMEM164 MLANA VMP1 BMAL1 CSTB CYB5A ERGIC3 NOL12 EPHB1 IGFBP6 ASNS FAIM2 WDR59 MIS18BP1 PRRX1 P4HA1 MST1R TSPAN6 SLC25A20 FBXO22 GZMH SERPINA5 TAGLN3 BMS1 BBLN PSMB6 VEGFC PGBD5 SHB NARS2 KRT74 NPL CYB561D2 MFSD12 MSRB1 TRIOBP LIF NSDHL GPX4 REEP6 PLOD1 OSER1 SLC39A3 PTDSS1 NRG2 FAM111A GOT1 TMEM71 EWSR1 SLC16A9 ZMYND8 ACER3 RGMA SLC27A2 ELMO1 CBX7 NIBAN2 OAS1 CTSF DUT FGL2 ZGPAT EMILIN3 CDHR1 FASTK COA5 DDB2 CCDC14 COL16A1 MON2 ARHGEF4 DAB2 SEMA4B SELL NFKBIZ HYAL1 ZNF581 ZNF273 ARID4B ASAP2 SSH2 ACTG2 FADS1 HOXC4 NOTCH3 JAM2 CCDC86 MYH11 MRPS24 RWDD2A TSPAN9 INO80D BAZ2B SYTL2 TCHH TBC1D16 GPC6 MAX NECTIN2 TMEM266 TXNDC5 OGT COL14A1 POLR3GL CTSA HLCS VIPR1 NCF4 GLDC GMDS PNPLA5 IQCB1 CIAO1 NIF3L1 CERCAM XAF1 POLD4 BBOX1 MAGED1 RNLS CYP4F22 ACSL5 KLRB1 LPCAT3 NMB DLEC1 TMUB2 GDE1 TTC13 KRTAP26-1 CDKL2 MPC2 CCL21 HOXD12 CA12 PCBD1 RYK C1QTNF6 SUMF1 RAB32 AIFM1 MAPKAP1 CORO6 RHOG DAP FOXC1 TNK2 SULF2 CTSG ADCK2 KRT4 NCOR2 NETO2 GGT6 SPTBN4 PON3 ERCC5 UPF2 CHCHD10 TRIT1 MCOLN2 CEP135 ZNF248 VAT1 KRTAP24-1 TSPAN31 CYP4F12 WNT10A CA9 NOL3 SLC48A1 MTSS1 RXRA CST3 CTHRC1 PLEK2 H2BC12 MRPS12 CASQ2 EBI3 SEMA3F SPRR4 CLSTN3 OLFML2B RASSF2 MORC4 ELOVL5 MYOM3 NRROS FAM209B NKTR H2AC25 SNRPD3 FCSK BABAM2 COL1A1 STXBP5 MTR CAMK2G AKAP8 CXCL14 ABCC4 SMAD3 SIDT2 RBM41 MSMO1 RANBP3 GHDC CYP3A5 ATP6V0D1 CKB LSS SLC16A5 ZNF33B HYOU1 WDR75 MICALL2 ZNF808 ZNF395 LAPTM5 LYPD6 NXF1 NDUFA11 EHD4 FDFT1 ATP6V0C TBXAS1 CPN2 ZNF177 LYVE1 KCTD15 ZNF333 SGPL1 PYCR2 AMACR TF ENOSF1 EPB42 SLC52A2 GGT5 DHRS7B LIMCH1 NTN5 TSHZ2 TSKU ZMYM2 ARGLU1 OMD AJUBA SLC2A5 AHSP ZDHHC16 MYOM2 CHN2 EPB41L5 GOLGB1 LYSMD4 ARPC2 PLD3 EML1 H2AJ KRTAP4-2 SHKBP1 G6PD TENT5C MPZL1 PAXBP1 OCA2 PLA1A ORMDL1 BATF3 TMED3 PIGC AGTPBP1 COL3A1 ZNF518A KRT27 PTCHD1 SLC4A11 CD163L1 TRIM8 MGAT1 HOXC8 ZNF32 CLXN LENG8 SLC35A2 CFAP300 CTSV CCDC167 ROS1 ENTREP1 GUCA1B ZDHHC6 DOCK2 MVK CAPNS1 CSTF3 MEA1 PGRMC1 PISD GREM1 TFF3 TAF5 COL5A2 BACC1 TMEM219 PRPF3 CYC1 SCNN1G P2RX2 NDUFA8 PABPN1 ARG2 DBNDD1 RPS6KA2 PRELP GATD3 PNLIPRP3 GTPBP3 KCNS1 DACT2 FAM131A PTPN3 TGFBI SLC25A28 SORD FILIP1 CST6 COPS7B IGFBP5 ATP6V0E1 COPG1 SLC31A2 DUOXA1 CANX HSPA12A EOLA1 PLEKHS1 PIGL TNN LY6E RBM33 KRT85 BOK UQCRQ ENO2 LRRC18 SNRNP25 PDGFRL CCDC191 PPIG CYB561A3 ATP6V1C1 PCP4 CCL23 GCHFR KRTAP4-5 ANKRD35 CACNA1F MUC7 GPI UEVLD TSC1 LIG1 KRTAP9-8 COLQ NPM3 SYNGR1 SLC10A3 PKLR POLR2H ANKRD13A FNDC4 KLHDC8B HCLS1 ST3GAL6 CFAP91 ASIC2 NNMT APBB3 AKR1C3 LRRC17 ATP6V0B FAM234B SGK2 TCHP SLC25A34 ANGPTL2 DNAH17 TRPV2 MSX1 LCAT ITGA2 PUSL1 RAI1 EFNA1 HEATR4 MUSK CREG1 OAZ1 FMO3 SNRNP70 FOXJ3 DNM2 ZNF75D EML4 CLK4 TAF10 HIBCH GSDMB C1QC ALDH1L1 SMC4 MCM3AP NUP85 PEX11A KIAA0753 ICAM2 KRTAP12-1 HAO2 AADAC EI24 YEATS2 ANKZF1 GNRH2 HIVEP3 IRX6 GRP SMG1 ATP6V1D ARSF TAF1C SRSF5 HSD3B7 RMND5B FBP1 VKORC1L1 SAMM50 CD1B FDPS SLC7A4 SLC2A1 GDPD2 PDE4C BBS2 STK32B CDK3 RBM20
